Source: Rummagene, which extracts columns of genes from supplementary tables. Genes are given as human symbols even where the study used another organism, and not in the table's order.

Genes (553): PELI3 WARS1 LARS1 UBXN6 POC1A PCGF5 DCAF8 TRIM67 TP63 FN1 TUBB3 AIMP1 TAF1C TEX101 GSK3B PRKACG MAP3K3 DDI2 STAU1 RAD21 PRPF8 ARL4C ADSS2 EFTUD2 JMJD4 ARFRP1 NOTCH1 ARL11 PTK6 SEC31B CERCAM MYC PRPF4 AHCY IPO5 CCND1 RAP2C PFDN4 PRPF19 BLK LRRK2 HDAC1 SAMM50 ARL5A ATG10 PABPC1 TRIM28 SARS2 CIC CUL1 IARS1 AAR2 ACTRT1 RUFY1 CUL3 METTL14 PDK1 GNB1 CTTNBP2 DNAJB11 STK32A CARM1 TP53 KLHL33 METAP2 BAG5 GRWD1 UQCRC2 RRM1 NIPSNAP1 S100A2 IFI16 FLNC ACTBL2 USP14 PFDN5 ABHD17A HMGN5 RIPK4 PSMA3 STRN MINDY4 RCOR1 WDR77 UNK GSPT1 FAXC CSNK2A1 GRB2 RC3H2 BTRC FBXW11 CPZ NTRK1 CAPZB PCDH7 FASN KLHDC8A PAN2 ACTR1A TMPO AGR2 SDHA ETFBKMT RDX CCDC8 UBASH3B PRDX2 BRD4 TNIP2 VHL CRY2 EGLN3 RFWD3 TGFB1 TRMT61A APOBEC3B CAD MAP4 PSMB6 VDAC1 TXNDC9 PSMD14 BRD7 DNAAF10 PGAM4 FZR1 PTPRR DLD ARAF GNB2 PCGF6 DCAF15 METTL6 ACTL6A PLBD1 NDN MMACHC FOXO1 PRMT1 BUB3 ARL5B HSPA1A CCT8 PPP6C SAR1B FBXO42 CAPZA1 PFDN2 FLNA IKBKE PSMA4 DNAI2 EEF1AKMT3 KIF14 TRIM68 RBX1 KIF5B GFPT1 SPRTN HSPA9 UBQLN2 IGBP1 HTT SOCS1 LCK ARL6 WRAP53 PFDN1 ACTG1 MCM2 ACTR2 CCT6B TNK2 CCNF THOC3 TYK2 HCFC2 FAF1 POLR2C PSMD10 XRCC6 ACTC1 RBM39 FBXW4 DDX39B COLGALT1 METTL18 FGD5 STRADB PLEKHA4 RPL35 MLST8 PDHA1 EIPR1 PEX7 L3MBTL2 UBA5 FNDC3A WDR83 AKT1 CCT7 MAPK13 CDK9 HEXIM1 EIF6 CDK2 APC2 HDLBP GBA1 PKDCC SND1 NUP43 ELOC FUS PSMC2 ALKBH3 MOB4 SLFN11 ANKRD55 PLS3 DDRGK1 PSMB8 GPN1 PSME1 CRY1 RAD50 TIPARP FBXW5 EPRS1 AHSA1 SMURF1 ITGA4 MAGEA3 GBF1 SRSF3 ACE2 DYNC1I2 TSSK3 TFCP2 FLNB FOLR1 CDK18 RECQL4 PRC1 SSB PI4K2B SPDYC MAP4K1 ESR1 CUL2 CELA2B NOS2 ITPK1 ZRANB1 OASL HECTD1 COPE CELA1 HSPA8 AGBL4 FBXO45 WDR86 CSDE1 PPARG NR2C2 MAPK4 ATXN3 WDR5 GFPT2 CTNNA1 TUBA1C RIGI FBXW9 MEPCE APP PDK3 PHB1 KRAS CBL RIN3 TUBE1 FGFR1OP2 CYLD CDK1 FBXO25 MGAT4B CFTR ESR2 RPN1 PTPN11 PPP2R2C PML AIMP2 VIRMA ARL14 TAX1BP1 FBXO43 PHLPP1 BYSL ZNF598 MPPED1 DUSP19 ISG15 TRIB3 RAF1 KARS1 TUBB6 ACTR3 ILK MAP1B CDH1 TUBB1 PLA2G15 FAM86B2 IGF2BP3 ZC3H18 FGR SIRT6 FCSK METTL3 HEY1 KDM4B PER2 PDCL OTUB1 CIAO1 IMPDH2 UBC LRRK1 WDR90 KIF21A RAPSN IRAK1 DDX5 RPS6KB2 CCT2 PAGE4 HSPD1 GAN COP1 ASB13 NAA40 OBSL1 PIK3R4 U2AF2 SNW1 PDCD5 SGK2 PTPA DCAF12L2 VCAM1 STIP1 TLE2 HDAC5 LGALS9 YAP1 RARS1 DCAF4L2 NGB AMBRA1 DNM1L DCAF4L1 HDAC3 PEX14 PCGF3 WDR48 BAG1 POLD1 CCT4 KCTD9 TSSK6 PDCL3 PADI4 MYH7B ULK3 SUV39H1 BRCA1 WDR74 ACTR3B HSD17B10 KLHL36 TUBG1 B4GALT2 PRKAG3 SLC25A1 BMI1 FBXO6 NELFB PARK7 DUX4 TUBA4A ERCC8 LGALS3BP TFDP1 BMX BIRC3 PPM1M ACTR1B DDB2 VCP XRCC3 SENP2 CDC5L KLHL26 MCMBP PPP2R2A UFL1 IDH3A TUBB HSPA5 PIH1D1 MSTO1 ZBTB2 AIFM1 DCAF5 PPP4C KDM1A RIOK1 TTLL9 MAPK6 ASXL1 SOD1 PLOD2 DUSP6 RNF31 IRF7 PHF1 CAMKMT CIT MESD ACLY NME1 TUBA1A ATP6V1B2 ARHGAP24 STRN3 ANLN PSMA6 PTEN TUBG2 SIK3 DUSP21 SOX2 LOXL2 GET4 DAZ2 DTL ITFG1 MAPK8 LARP7 CDK5 VBP1 PPP2CB DPYSL2 WDR76 PPP2CA PPT1 TSR1 UBE2M SH2D3A RICTOR IHH WDR55 RNF183 CDC73 KSR1 STOM PPP1CB LFNG TNXB ACTRT2 ASXL2 ASXL3 USP11 NEDD1 CRBN PSMD13 BAP1 MAP2K5 PLAC8L1 SUMF2 CCT3 ATP1A1 CCT6A JMJD7 DYNC1I1 PPP2R2B RAB6C PRKAR1A ARL16 KLC1 SKIC8 RIMKLA WDTC1 TCP1 PRNP ACTB ARMC6 OGT EHD2 SEC62 PDK4 LRRC10 FLCN TBL1X MAT2A NEU4 NUDC HDAC6 COPS5 UTP18 CFAP52 LOXL4 RNF123 PINK1 CCT5 HUWE1 SNAI1 KPNA4 HIF1AN CDC20 STK24 EIF4B TUBB2A TUBA1B ATP6V1B1 PXDNL ATG16L1 DCAF4 CUL7 B9D1 PRKN TRAF3IP3 DCAF7 RPTOR PSMD6 GNB5 TUBB4B NSMAF TMEM41B PPP2R2D CDC34 SESN2 SCEL JAK3 AURKB PTPN1 SACK1F PCBP1 FYN SUV39H2 EIF3I
Column: jcav14p3238s1.xlsx-Sheet1_2-Unnamed_1; jcav14p3238s1.xlsx-Sheet1-CCT2
Caption: Supplementary tables  Click here for additional data file

Paper: PMC10622983
